Paper: PMC12117969
Source: Rummagene, which extracts columns of genes from supplementary tables. Genes are given as human symbols even where the study used another organism, and not in the table's order.

Column: 12903_2025_6244_MOESM3_ESM.pdf-0-Code_Number
Genes (9): C6 C3 C4A C7 C5 C12orf57 SUPT20H C9 C2
